Paper: PMC13741892
Source: Rummagene, which extracts columns of genes from supplementary tables. Genes are given as human symbols even where the study used another organism, and not in the table's order.

Column: j_biol-2025-1394_suppl_003.docx-0-Supplementary_Table_S2_Supplementary_Table_S2_A_total_of_332_Lactylation-related_genes_LRGs_were_obtained_from_the_MsigDB
Genes (319): ALDH1A1 NCDN HDAC2 CRABP2 PSMA7 FABP5 MBP PDLIM1 TCOF1 VIM SET PES1 RB1 DDX17 DDX18 NOC3L RBM14 ZYX PPIL4 H2AZ2 SRRM1 CACYBP ARID1A G6PD FKBP3 LCP1 H2BC3 MAGOHB HMGB1 SRRM2 NONO H2AZ1 DHX9 ADNP BTF3 IK EHMT2 SIRT1 NSUN2 SPR U2SURP COPS4 PARP1 SUMO2 NUDT21 CSRP2 CNN3 HNRNPK H2BC9 HMGN3 CNN2 H2BC26 RFC1 CEBPZ RPL22 HLTF CBR1 EEF1G MAPRE1 NHLRC2 EDF1 IARS2 CALM1 ACAT2 SMARCC2 H2BC5 GIGYF2 HNRNPA1 RRP1B UBE2E1 DDX39B RALYL THOC2 SMARCA5 RPL14 CFDP1 H3-3A TMSB4X CDYL TSSC4 PHC3 TMA7 CBX5 UBE2M HSDL2 VARS1 CCT5 HMGN1 YLPM1 CCNA2 H2BC15 HNRNPM CHERP BCLAF1 PDAP1 NEFL RBMX SNRPA1 DDX41 SMC3 JPT2 IKZF1 THUMPD1 NUDT5 SARNP DHX16 ALYREF RBM17 LEMD3 TMPO MDC1 PKM KRT1 ADAR RACGAP1 CALML5 HNRNPF PCBP1 NUCKS1 PABPC1 HNRNPU RBM25 H1-2 RPA1 MYH13 GATAD2A BZW2 CALR C19orf53 BZW1 SH3GL1 DDX3X ZNF207 HNRNPC ILF3 SSB PSME3IP1 S100A4 PFKP HMGN4 FLYWCH2 EIF3D JPT1 TOP2B NUP50 H2BC18 PRKDC EEF2 HDGFL2 CD2BP2 S100A6 PPP1CB RPL13 CDV3 S100A11 NOP2 GAPDH RAN ZC3H18 GATAD2B ENSA PPP1R2B PFKM PRDX1 TP53 MNDA H2BC13 HCFC1 DFFA PAK2 ALDOB ZRANB2 WIZ WDR33 DDX5 EMG1 GTF2F1 ARID3A LRPPRC EEF1A1 EAF1 PPM1G ZNF280C CALD1 KRT10 KIF2C ILF2 TPR RBM39 HNRNPD ENO1 H3C1 THRAP3 DHRS7 RPS27A H2AX H3C15 ECHDC1 JMJD1C XRCC4 PCMT1 RECQL RBM10 ZMYM3 RCC2 NPM1 HMGA1 PRPF6 H2BC21 ALDOA ARID3B HDGF IFI16 GTF2I MAP2K4 EIF4G2 PRAM1 AHNAK SUB1 PFN1 DDX42 DDX46 H1-5 H2BC17 SFPQ DDX39A RFC4 CDC5L LDHB SF3A1 XPO5 ZC3H4 UPF1 PTBP1 H2BC12 MBD2 TRIR PGK1 HMGN2 CBX3 ARPP19 WBP11 SOD1 HDAC1 SRP14 PABPN1 EIF4G1 FAM50A ALB TERF2 NOLC1 SMARCC1 KHSRP PCNP HDAC3 FUBP1 MSN MAGOH KHDRBS1 TPM4 PRCC MPHOSPH6 RPS11 H2BC14 RPS23 BRD4 H2AJ DECR1 SATB1 DDX21 RSL1D1 RANBP2 HEXIM1 PPIA STMN1 MTA2 LGALS1 HSPE1 EIF4H PCBP2 CWC15 MKI67 ARGLU1 SAFB EP300 SIRT2 ZNFX1 LAP3 IRF2BP2 BOLA2 NUCLEOLIN PPP1CC SF3B1 EIF3J TKT RPL29 SIRT3 HNRNPH1 PSMC1 U2AF2 H1-3 GFAP TRIM28 ACIN1 RIMS1 PHF6 H4C1 RPL5 PTMA WAS POLDIP3 MTA1 HNRNPL CSRP1 NUP133 ZNF706 RPL24 LSP1 CHD4

Column: j_biol-2025-1394_suppl_004.docx-0-Supplementary_Table_S3_The_primer_sequences_of_hub_genes
Genes (6): GAPDH ILF2 TKT RFC4 RACGAP1 STMN1
